Gene lists read by software from the paper's tables and supplementary files (Rummagene). Names were converted to human gene symbols, whatever the organism studied; row order is not kept.

Genes (11): PCNA, AGO2, BRCA1, SPINK13, GAPDH, RPL11, TFDP1, E2F1, JUN, POLR2A, CREBBP
Column: 41419_2024_7214_MOESM3_ESM.docx-0-Gene

Paper: PMC11561306
